Source: Rummagene, which extracts columns of genes from supplementary tables. Genes are given as human symbols even where the study used another organism, and not in the table's order.

Genes (142): MICB SLC9A2 PRRC2A EHMT2 PSMD4 TLR10 AHI1 IKZF4 FAM114A1 PGLYRP4 GNL1 ATF6B IL18RAP DIS3L HLA-DQB1 CGN BAG6 SMARCE1 IKZF3 AIF1 GAL3ST2 GSDMA MUC21 IL1R1 LCE3D MRPL9 CD247 SLC22A5 CLEC16A ITPR3 EMSY CFB SLC9A4 BRD2 HLA-B HLA-DRA HLA-DPA1 ZGPAT VWA7 PPT2 SAPCD1 MUC22 IL33 MPIG6B TAP1 IRAG1 HLA-C S100A2 CCHCR1 HLA-DRB1 IL33R HSPA4 SUOX HLA-DRB5 HSPA1B TLR6 NELFE C4B GLDC LST1 SKIC2 RTEL1 GPSM3 RPS26 PRUNE1 DDAH2 AGER SEMA6C ADAD1 HLA-DQB2 FKBPL PRKCQ NOTCH4 LPP EGFL8 DPP4 TNXB LINGO4 MICA PRR5L RORC DXO BTNL2 C2 ZBTB46 TAP2 KIF3A BACH2 LEMD2 HSPA1L DOCK3 CAMK4 CYP21A2 IL2 GSDMB PLCL1 IL13 TRIM26 STAT6 TLR1 PSORS1C1 SMAD3 ORMDL3 WHR1 AGPAT1 FLG TSLP TSBP1 IL18R1 IL7R NDFIP1 AAGAB PSORS1C2 C4A WDR36 HLA-DQA1 PRRT1 SLC25A46 PBX2 SLC44A4 MSH5 BAK1 HLA-DMB SPRR2D TCF19 TNF RAD50 S100A1 ZBTB12 IL21R C6orf47 TMEM232 IL2RA RNF5 HLA-DQA2 ERBB3 KPRP ZKSCAN3 D2HGDH BLTP1 SLC22A4 ARNT
Column: Table_7.XLSX-GWAS_catalogs-GWAS-catalog_analysis_results; Table_6.XLSX-150_shared_genes-Gene_alias
Caption: listed in Table 4, their corresponding PubMed IDs of supporting literatures are shown in **Supplementary Data 7**  Click here for additional data file

Genes (50): LCE3A LCE1E ARFRP1 SLC22A5 BRD2 NOTCH4 SEMA6C IL18RAP PRRT1 CYP21A2 CDC42SE1 ARNT SETDB1 STMN3 IL6R RTEL1 ZBTB12 C2 PGLYRP4 CGN KPRP SPRR2D ZGPAT LCE1D FKBPL C4A S100A2 PSMD4 TAP2 ZFPL1 C2CD4D FLG PPP2R3C RNF5 PSMB4 LINGO4 LIME1 LCE3D THEM4 HLA-DRB1 NELFE RORC LST1 PPT2 HSPA4 AGER PBX2 DDAH2 MRPL9 S100A1
Column: Table_5.XLSX-selected_genes_10_issues-Unnamed_1
Caption: to identify genes associated with asthma, hay fever and eczema, respectively. 287, 80, and **5**  Click here for additional data file

Genes (2098): RNF5 CCDC138 TRIOBP MAPK3 SNX8 MARVELD2 SRSF12 SDHA COA4 PRKACB SIPA1 NFKBID PANX1 TAMM41 SMUG1 MOB1A ZNF195 KCTD10 MAPDA MTHFD1 SLC26A6 SLC36A1 SMDT1 POLR1E BEST1 SLC2A8 CENPU PHACTR4 LURAP1 LEMD2 MRPL39 DISP1 TMEM170B SDE2 LAMTOR4 PGGHG ZNF565 RRP12 TOM1L2 FUBP1 GINM1 KANK2 LRP2BP XRN1 CORO1A RNF4 FAAH EARS2 PTPN13 PDC NUDT18 MREG ZHX2 ZFYVE21 KLRB1 FOXN2 C2 AKT1S1 PIGH CDKN1B MCM3AP DTX4 ANGEL1 VPS28 LRPPRC POLI TRIM35 LIN54 FPGT TMEM145 ARSA ORMDL3 MGMT DHRS1 ZNF266 RBM44 CFD HIF1A CBR3 HDHD5 ERCC6L2 FKBP1A RALB CENPQ MTHFS GBP7 RPL9 SRGAP2C GTPBP3 DMXL2 EIF2AK1 C5orf58 ORMDL1 TCP1 SLC45A3 NPIPA1 KIAA1549L MMD PRDX2 IL6R DHX32 PML GCC1 MTBP KLHL6 FUT4 ARHGEF19 DGAT1 SURF1 ARMC1 PSMB9 LRRC8B C4orf33 POFUT4 KRR1 KNTC1 BEGAIN SLC2A4 TRPV3 FIS1 TOR1AIP1 PSPN HLA-DMB ARL11 TC2N PARP15 PRR12 SIX3 APIP TADA1 LMF2 USP28 TXNDC11 SPNS1 CD46 TMEM127 RHD FZD3 HNRNPCL1 VASH1 C1QTNF6 ARMC10 C4A MCM8 MPPE1 FLVCR1 NDUFA12 UBE2Q1 PNMA8A NUP107 XPO4 BLTP3A DYNC2I1 ZNF331 ZDBF2 ALDH3A1 MBNL1 EIF2B3 COMMD10 FBXO44 SSBP2 FXYD7 ZNF622 SPATA9 P2RX5 EIF2B1 AMBP RPS5 TYMS SMG7 FAHD1 COL11A2 ATP6V1H METTL13 ZFYVE19 FAM216A HMG20B MBTPS1 MTARC2 FBXO38 PSMA4 ARL17B RPS23 CACNB3 EEF1AKMT2 CBX8 TAF9 ZNF214 UBASH3B GUF1 ERAP2 TRIM56 LZIC DCXR FUT7 PGAP3 RAD51C DHTKD1 SFMBT2 GUCA1B HIPK3 ZNF438 SETDB2 CEP76 HSDL2 MCM9 MYO5B DCAF16 YBEY PTS SPSB2 HAX1 IFT56 CCDC17 TEF HIGD2A PIM1 FGF11 MOCOS MASTL TBL3 GSTCD CCDC154 PLEC ZNF790 POU5F1 C1GALT1 NOXRED1 DHX40 TUBA1C CXCL16 PCNT APH1B SVIL OGFOD1 SSTR3 EMC9 SLK DCTN5 CCDC122 IFT88 CCDC32 EXOSC9 CALM1 LRIT3 CD151 HLCS PIDD1 KAT8 ZNF605 SFXN1 FAH SFRP4 SLC5A5 DSCC1 IDNK CDV3 APEH DDX59 LYAR SNRK NMNAT3 MOB3B FAM167A PGM5 C16orf96 PPT1 ADORA1 MRPL28 PMS2 NIPAL2 ZNF425 CHST3 POFUT3 ZBTB25 THEM6 COX11 SP110 C8orf33 GSTT2 BIRC5 ARHGEF7 NGLY1 TNFRSF10C TAGLN UBE2Z DDX23 VPS13A CDK13 FOXO3B PPIL2 SLC4A2 CPSF2 ICMT ZDHHC11B SPACDR LGALS2 CYP4V2 USO1 PCSK6 LRRC39 SPATS2L TAF1B CCDC174 LGALS9B CLDN7 FCRLA NUP85 POLE FLYWCH1 CEP57 LRRCC1 CFAP91 ASAH2 CALHM2 RBMS2 KCNN2 CCDC183 ARPC3 TMTC4 TSPAN32 DNAH11 IQCB1 PHKG1 BBS12 CKLF IFT70A ACACB ZNF559 RSPH3 MAN1A1 USP46 MFSD6 HLA-F ZNF502 SPAG7 STXBP2 PSTK HMGN2 STAMBPL1 UGDH KATNAL1 TULP2 DNAJC21 RABAC1 ADGRD1 ZNF589 CRCP ZNF587B ADI1 PLA2G4C SLC14A1 KHDRBS1 C10orf88 DDX18 IKZF4 POLRMT PALD1 DELE1 ARV1 TMEM38B ZNF554 TMEM80 XRCC3 B4GALNT3 TTC12 PDLIM4 METTL26 SPART MIER1 RNF208 HERC1 HSF2 SKIC3 FGFRL1 IFT38 TMEM108 SMIM8 TAS2R43 GPHRB PAPSS1 SPATA1 TSPAN3 TIMM44 ARPP19 CFL2 SF3B2 SDHAF4 F13A1 ECHS1 FCHO2 OGFOD2 FTSJ3 PHYH HSD17B11 ABCA1 DECR2 SPRTN LUZP1 PPIE ZAR1L FFAR1 EML3 LPAR3 PLXNB2 SERPINI1 AIRIM IER3 ATP5PO ACP6 LSMEM1 POLR2J2 PRPF4 YIF1B ITPRIPL1 STRC ZNF777 TSSK6 ACTR8 NAPRT ZNF396 ACO1 PROCR NT5DC3 BFSP2 CCDC97 TMPRSS5 NRM CEP19 ZNF211 LRRC1 TAS2R5 ZNF585B IQCE TMED5 PEX6 TACR2 SREK1IP1 LACC1 SSTR2 NOAZFP HAGH PIEZO2 CD300LF TRIM16 XAB2 TPGS2 TMEM38A PTPN3 KRI1 BRMS1 GANAB NUPR2 STX19 LAPTM4B LIG3 GALNT11 AK9 POLDIP2 ITGB8 ZNF500 SUPT3H HDHD2 PPP1R3B TRIP4 TMEM52B MBLAC1 PARP6 C2CD5 TENT4A DSE ALDH1A3 CRYBB2 TTC38 ARL16 MEOX1 APOBEC3B CPTP ZNF717 LMBRD2 PTGR3 SCAPER ABHD4 RBMS3 C9orf43 ARL5B MYCBPAP FARSA FRA10AC1 STAT4 IVD KCNJ15 INTS8 LDAH RHNO1 GCSH CCDC74A COMT TMEM9B LIAT1 CIP2A RBM6 BAG5 SMTNL1 PCCB ELOVL7 MSC MRPL43 NPHP3 PACSIN2 EVI5L TRMT61B POC5 C1QTNF4 CEBPZ TXNRD2 BOLA2 EDEM2 C19orf47 LRWD1 TCF19 ZNF175 EMB PPIL3 PRPSAP2 HLA-G GALNT4 AP5Z1 HDDC2 NEXN PER2 B4GALT5 SLC39A5 MPP7 C1D MEST SHOX2 ENDOG ZNF746 PTBP2 PITPNM3 RNF14 DDX42 IDUA FLCN RDH13 SAAL1 TMEM250 CYP2D6 HLA-DQB2 SPATA45 ARL14EP FIGNL1 CIB2 MTTP CLASP2 GRHPR GSTT1 NRBP1 IGFLR1 COL9A3 RNFT1 SPINT2 MRPS14 CXCL1 TSGA10 NAA35 NSA2 MRPL47 ADAM15 GOLT1A PAK1IP1 SMIM20 UROS SMIM18 RNPEP BORCS7 HYAL4 NIPSNAP1 PYGB SAT2 MAP1S SNX16 GTPBP8 FANCM HMOX2 COX14 F10 SCO2 URB1 CDC42EP5 PCMT1 NUGGC GMPR PHLDB3 HMBS UPF3A INO80C AARSD1 VPS4A GTF2F1 TONSL MGRN1 DRAM2 POMGNT2 TBCD TGM1 FGD6 ZNF197 DNAJB4 NFATC4 HEMK1 QRICH2 KCNK12 PDE6G ULK4 RRP7A ECH1 MTRF1L HSBP1L1 SMIM19 NEK11 RAB24 METTL18 TMEM200A HOXA5 CDIP1 CDC42SE2 CDC16 LRRC37A2 ZFP57 PRKAR1B SEPTIN8 EDC3 CPNE1 CHMP4C QRSL1 KIF2A EIF4EBP3 OR2AG2 C1orf216 SENP7 CUTC MMUT UBQLNL NR3C1 DIS3L DEPDC1B HIBCH TRPV1 SIGLEC16 THAP5 AMZ1 CCDC71 PPT2 KNOP1 YPEL4 CKAP2 ENTPD5 HSP90AB1 SLC29A4 CCNDBP1 CAT CHKB AKIP1 DYRK1A H2AC19 DSTN YTHDC2 AP3S2 CTSB SNX1 CHD1L KHK FBXO41 CIPC MPHOSPH6 PTGER4 ACCS SMPD2 ANO3 E2F8 CREM PUS7 CLDN15 BLK CTU2 CTSS KARS1 GPBAR1 AMDHD1 DNAJC19 CLTCL1 S1PR4 NISCH NTAQ1 LARS1 TBC1D2B DGKQ ADGRE2 MRM2 LILRB2 RHOD MT1E TSPYL5 LRRC14 POGLUT1 H3-3A DSTYK DNAJC14 HOXB2 ACTR5 IGF2R AGAP6 SRSF6 SDR39U1 KLRK1 POMZP3 IP6K2 RASSF5 NPHP4 ETV5 DNPH1 ZNF83 PSD4 IL12RB1 CTNNAL1 ACAD9 EPB41L4B PDCL3 ING3 PCP2 PRPF31 PXMP2 SYNGR1 ZNF512B CBR1 AURKA OMA1 PWP2 STK33 MTRR MLKL CLDN20 MXRA7 TIMM10B ARFIP1 C11orf21 PLEKHF2 NDUFAF7 PNO1 PELP1 DYNC2LI1 AMH ALPK1 HSPB9 CCT6B ANAPC13 RAB2A TMEM81 VMA22 TRABD HS3ST6 EID3 CLHC1 PPP3CC STRN4 LCT THBS4 SPAG16 DNASE1L3 ATP13A4 ANKRD61 TTLL9 LILRA3 SNAPC1 KCTD3 GTF2H4 ASPDH GPR3 SLC33A1 CFAP58 TKT FYB1 ECM1 CHRNE PPHLN1 COMMD6 BCKDHA SLC6A4 EIF2S1 ARL17A GLIPR1L2 GSPT1 RAB31 NAT14 SRP54 UTP6 MRI1 DTX3L GSTM3 STRN TUBGCP4 NFX1 NOMO3 NARF RNGTT TSFM EME1 SGCA TCEA3 BTN3A1 TPK1 ARRB2 RABL2A PRSS50 ZNF514 EED ZNF468 KLHDC8B PTPRC SELENOT RMND1 AASDHPPT LRRC61 CCND1 INPP5E RFT1 PPCDC LATS2 LPAR2 CNDP2 HERC6 SPAG6 NUFIP1 ECHDC2 OXCT2 CGGBP1 SNX32 RRP8 CAV1 PACRGL MUC20 CLN3 LCP2 TGS1 FAR1 C17orf75 ADAMTS6 NTNG1 TBXA2R CIAO1 SLC35F2 HSD17B12 SYCP2L SIGLEC14 CCP110 BLOC1S2 SAMD10 TUT7 GPATCH2L MRPL33 NT5DC2 ZNF215 NUF2 DIPK2A TMEM41B PNPLA7 KCNAB3 CLSTN3 PARPBP NHP2 MRM1 RCCD1 DENND11 ULK3 SLC6A6 CCZ1 ZNF257 PPP1R3D HLA-DQB1 MPI RHCE NDUFA6 APOBEC3D SERPINB9 COQ6 ZNF124 DUSP18 SETD9 LHFPL6 AGBL2 RDH5 PARVG AP3D1 YME1L1 TRIM31 RNF151 IMPA1 TMBIM4 C1orf115 H6PD RFWD3 SF3A3 MCOLN2 PIGP ST8SIA5 DSP ADAMTS7 TBKBP1 RAB4B METTL2B PLEKHA1 AMPH RAB20 SLC27A5 CMTM1 PRMT7 ABCC9 TNRC6B ACSF3 TRIM66 TRMT10B WDR97 GFOD2 ICOSLG LYPLAL1 ZNF749 ZNG1B ZNF668 ARHGEF2 FAM229B HSPG2 RASGRP1 GPATCH1 GM2A NOTCH3 TIFA ZNF600 HFE PLCE1 SWAP70 IRF2 TADA2A PDE1C APOBEC3C ACOT4 CASS4 GALNT14 IMMT S100A11 RIBC2 HACE1 CARMIL1 HDAC10 CHI3L2 IL12RB2 ABCC2 KBTBD2 MRPS27 CALML6 CENPE ZNF223 ZNF24 FAM161B ANXA5 PKHD1L1 DGKI HROB CX3CR1 NEMP2 DHRS11 STOX1 SELENOM PRR22 BANF1 OLFML1 EXOSC1 MTG1 NSF AGMAT FBXO22 ID1 PHLDA3 SMAP2 NAPG FN3KRP NME6 TBX6 BKGD MROH8 CLVS1 BBS2 CAPN12 CYFIP2 CHIT1 PNP GSDMD GKAP1 HEATR6 NUSAP1 NDUFC1 FGFR1 GSAP PDPK1 SSC4D PYROXD1 CDS2 MEFV MAN2B2 DCAF8 U2AF1L4 TMEM154 MICA RMI2 PFN4 LAP3 ROR1 ICAM5 OSGIN1 DUSP15 IGFBP2 KIAA0825 CEP20 TMEM8B MICB H2BC12 GNPDA2 SYTL2 S100A13 UPK3BL1 SFXN2 SUMF1 PRR33 UCHL5 SMU1 PPFIA1 LARS2 SHC4 WASHC2C PRKD1 LRRC8C ATP10B TRIM25 P2RX4 ANGEL2 CARD8 ZNF264 PI4KB CRACR2B DOCK10 UST SREK1 ORMDL2 RPS28 FAM174C POPDC2 HLA-C POLR1H TIAM2 COA6 ZGRF1 SCOC PCGF3 ZCCHC4 GGA2 RPA3 HP1BP3 LDHC NUDCD3 SMIM15 SAMD12 ARHGAP23 CRYZ MRPL18 KIAA1143 TNFRSF14 ZFAND5 MBP CBLN3 KIFC3 SMPD3 BPTF RFC2 PRKAB1 NPRL3 RPS9 STIL BOP1 SKOR1 MORN4 RALGAPA1 VN1R1 ADAT1 TIMM10 SARS2 POLM HABP4 MDGA1 NEIL2 MRPL42 RAD9A PTGR2 LGALS8 SRD5A3 MYEOV KANSL1 FRMD3 LILRB1 RCAN3 PPFIBP2 ZNF317 ZNF773 SYNGR3 ELP2 EDARADD ZC3H3 KLHDC3 ACOT1 EIF1 NUDT2 TDRD12 SCD5 GSE1 GLTP IL16 RTL10 RPL29 MIF AMFR SRR B3GALNT2 FBRSL1 SMARCB1 PCYOX1L FAM234A OR2AE1 CHD3 RCE1 ETAA1 PLTP NOP16 IFI27L1 ST3GAL4 CDHR5 ZNF391 ASB7 KGD4 TMEM106A SPATC1L S100A1 FTCDNL1 CXCL10 METTL27 TBCE TMEM18 HACD4 ZNF441 CNPPD1 CSPG5 SERPINA11 CTTNBP2NL TMEM245 SLFN5 STIMATE TGOLN2 MIX23 CEP78 TRMT112 ACTA2 N4BP2 ZNF579 ZNF253 MTHFSD ZNF561 BIK ANKDD1A POLR2J3 ZNF117 PLEKHG5 SPIRE2 TSG101 PGLYRP4 BAK1 EBPL LMNA MEAF6 CYBRD1 GGCX PKIA PRDX3 IL4I1 SSR1 HLA-DRB5 DNAAF8 GOLGA6L9 DHX33 CCS RABL2B HSPA12B NOL6 DDHD1 DERA TRAF5 CENPC STIM2 GOLGA6L10 RTCA ZNF302 ZNHIT6 PTPN7 HTT SMARCAL1 ZNF138 SCAND1 CYP2U1 SP140 SLC9B1 F11R TMEM185B LRRC57 AMACR ARL4C ACP2 ZNF324B GSDME RPS24 DRC8 NDUFA2 PMM1 LRRC37A PSTPIP1 HIKESHI SLC35H1 FGD2 EXOC4 LENG8 ZNF684 TLE6 ZFP28 BLMH SLC2A11 CFAP410 LIN52 GNA11 DTWD1 TRIM4 FAM3C WNK1 SHQ1 OGDHL SPTLC2 ALG2 PITRM1 OPN3 RRP15 BTN3A2 HNRNPR SLC41A1 HMX3 HARS1 INTS11 DAP TVP23B RBM43 NDUFS1 S100A10 ZNF584 RNF13 ZNHIT3 PEX5 OR52N4 OR7D2 GIT1 CAPS PEX7 AGAP9 DNAJC25 KIF16B LMF1 POLE4 LNP1 ADRB1 RFTN1 NMI UQCC2 ZBTB40 MCCC1 BRD9 GNA12 SEC11C DRC2 METAP1D NUP42 MYO15B KLHL29 NCOA4 RHBDD2 SPX UTP25 ZCCHC2 TMCO6 CAPN10 ODAD1 CAPG SNX18 PPP4R4 CCDC163 GABRR2 MEI1 TRIM55 DHFR DUS3L SNUPN GSDMB NMRK1 ZNF404 DDX50 NT5E LIMD1 PYURF COPZ1 B4GALT6 DNAJB12 MEF2A GLRX5 PARK7 MRPL54 COPRS TRAPPC2L RAB11FIP2 NUDT22 ICA1 ABHD15 RNF7 TCP11L1 MED28 RGPD8 ATP6V1E2 TCP11L2 SNAPC2 SMIM45 ZNF148 STX3 S100A2 FKRP SLC37A3 XKR9 PSMD2 KIAA1217 GALC C6orf163 CSNK2A3 UVSSA GNB5 ENPP7 NBPF3 FAAP100 SMN2 KAT6B SLC35A1 SLC1A4 NAA38 GTPBP10 DRICH1 RAPGEFL1 DDX1 ARHGEF35 TRUB1 LMBR1L MAN2C1 BTNL9 CRAT SNRPB CRIPT HUNK RAC3 ENTR1 ZNF586 CCDC15 RAB23 HNRNPF NQO2 ZNF879 TRAPPC9 NDUFA10 CCDC82 SMIM47 ZSCAN23 MTPN TPGS1 CTSH HIGD1A ZNF79 RSU1 DDX46 MRPL51 DDX24 MSH3 NUP88 SPATA20 CCDC18 SLC44A5 CST3 TECPR1 GTSE1 SOCS4 NAGPA LIPT1 PLCB2 GRPEL1 MKRN2 SUCLG2 DNA2 MFSD6L ALMS1 ZNF16 CENPK GIMAP4 RMND5A PPM1H AGGF1 TOP3A GEN1 GNAS CORT KLF10 NTPCR SCP2 PIGU RBBP5 PIGZ PCYT1A TSTD1 RPSA VCAN RWDD3 NLRP2 YWHAZ ACAD8 RPL36AL TMEM139 MANBA CDC7 MEF2C EIF4EBP2 GSTM1 PSAT1 AFG2B TPM2 FOXRED1 FKBP2 COQ8A ATP5MK MYBL2 RDM1 RITA1 KIF15 C15orf40 EXOSC10 GART PPP1R13B ALDH16A1 WDR76 RPUSD3 NPLOC4 SPRYD4 NAAA SNX7 HLA-A VIRMA FAM120B MUL1 TMX1 NDUFAF1 ABRAXAS1 PCMTD1 PAK4 DPP7 PLPBP TRIM69 RPL12 TRIM63 NADSYN1 MLST8 DDX51 KDELR2 PDHX DCPS ZNF624 B4GALT1 TAS2R31 PLEKHH1 TMEM147 DDX11 NBPF12 NLRC4 RCSD1 PPP4C BNIP1 FAM86B1 SH3GL1 EXOC2 CCT8 PPIP5K2 CARD9 PSMG4 MRPL35 USP48 POGLUT3 SYNE1 VAPB DAD1 NNT ZC2HC1A FARP2 EMC1 INPP1 GLYATL1B LDHD KRT16 VARS2 MRPL21 CCSER2 GGNBP2 ITIH4 NKAIN4 PSMB5 ARHGEF40 GLDC DNAH6 CASP9 ITPR3 ERRFI1 MBTD1 CCDC134 APBA3 SPDYE1 MUC8 NXPE3 ZNF763 ZNF550 PRKD2 AHI1 GAA SLC39A6 HCAR2 AANAT GRIN2A SLC60A2 MASP2 MIS12 POP5 LEKR1 L3MBTL3 HOMER1 MBOAT2 NBPF11 SLF2 MIXL1 PICALM IMP4 CAV2 ZNF593 SLC12A7 SLC41A3 GPR108 CTNNBL1 GCAT MYRFL MRPS7 ZNF234 GSTK1 PEX13 TOX4 MED24 TAF6 MTFR1 RBM17 ELL F2RL3 AGTRAP SRXN1 RSPH1 IFIT5 COA1 PNMA8B FAM20B C6orf62 CAPN11 NPIPA5 CAST PSMB3 EFR3A LSG1 RPL14 HEXD HELB AXIN2 ADCY3 MLH1 FBXL4 POLA2 CEP192 TTC32 SERPINB8 GALK2 BAG3 MAG CYTH1 CTSK SLC2A9 MTFR1L SNAPC4 HPS1 FTL SEC31B MB21D2 GTF2IRD1 TAF1C NUDT14 MRPS25 FANCA INSL3 COQ5 DNAJC15 TGM5 SCARF2 TNNI3K UBOX5 ESF1 GCDH MX1 NBAS EIF3C BBS4 SIRAL2 ASAH2B C2orf72 BCL2L13 GCH1 ADCY1 CPT1B MTO1 BROX PGD NUDT3 CYREN HYAL3 PIGF PDE8B SLC18A2 SLU7 BIN1 WBP2NL PROCA1 NUCB2 FIBP CLNK VPS8 TTLL12 RPL8 TMEM141 MLLT1 ATG10 C20orf204 PES1 TYW1 EFHB PIK3C3 TUFM S100A9 SPCS3 ZNF713 SUPV3L1 ERAP1 DGKH IGHMBP2 SPTBN5 MRPS9 PROB1 USP6 WDR5B DNAJC18 CLDN18 PAQR6 CDA MTA3 GJC1 CRISPLD1 OVOL1 TNN RABEPK CCAR2 PRKAG1 SERPINB1 NAGA PM20D2 SRD5A1 ATP13A3 VPS16 C3orf38 MICOS13 WAC PRXL2C ATP6V0E1 INO80E PPP6R2 SGSH CCDC66 CYP11A1 PDE6D LRRIQ3 TUBB2A MRPS21 LGMN VPS25 LRFN1 PLPP1 SEC61B AP4M1 ANKS6 ZNF25 HLA-DQA1 GOLT1B EPHX1 IMPDH1 C7orf25 OR52P1 ARHGEF5 PNPT1 IFITM3 CCHCR1 C4B CZIB TINAG MZT2A DUSP14 FBLN5 TTC39B KANSL2 MINDY4 CD244 UPK3B UBXN2B CCDC126 MCM4 RALGAPB RBM38 ZNF343 LTN1 ARHGAP11B ZNF493 CCDC137 NDUFV3 DCAF4 TSEN2 ZFP30 BRK1 PILRB RRN3 IPO11 PPP1CB LCE1D ZNF304 CHCHD2 TSLIG3C CEP41 HASPIN CTDNEP1 SS18 MRPS10 SLC31A1 AGA UGT2B15 GBP3 WDR4 GPT TTC13 MAP3K21 WRNIP1 EIF2B2 WDR91 SRSF10 SHMT1 IPO8 PHF21A SPC24 SUFU C6orf120 RBSN RAP1GAP SPECC1 MYOM2 DCPH1 NKTR SLC9A3 AVEN FBXO33 SLC16A9 ZNF43 PPA1 NOTCH4 SCRN2 ANAPC11 DNAI4 EAF2 ZNF155 C12orf42 SLC1A1 TRIM47 UQCC1 CCZ1B MSH2 ALDH3A2 SIDT2 ATAD3A CCN2 CDK11A PNPO FASTKD4 DNAJC12 MAP3K2 PGAP6 TAF4B STMP1 OR2T34 JADE2 ZP3 NAE1 APBB1IP STX4 FARS2 SUPT4H1 NLRP6 LINS1 CAMK4 NOSTRIN PHC2 NT5C3B EEF1AKMT3 HPS3 ERC1 C9orf85 TRIT1 RAMAC PIGN NME4 SPATA31G1 CSTB CCR3 TSPO PIMREG COCH ZNG1A TUBB6 NEDD9 ALDH7A1 HEATR3 SLFN12L CARM1 SLC35A4 BCL10 CHRAC1 TMEM53 DOHH MAN1B1 PITPNA SUPT20H PRUNE2 SCIMP FAM153A CEP104 UGT2B17 INVS IL11RA LEPR AMIGO1 ROCK2 MON2 PI4KA ZWILCH RPAP1 CHURC1 ALG1L2 GAB2 ANKEF1 CIAO3 TMBIM1 TAPBPL HLA-DQA2 ST7L ETHE1 TTLL5 METTL21A LRRN2 RPP14 LCE1E MMP11 COL15A1 CACNA1A ZNF567 POLR2I CDK10 CCT3 SDCCAG8 ATP6V1E1 INPP5B MPZL1 FAM228B LILRB5 CFDP1 ALDH8A1 COQ2 WARS2 CHPT1 MDM4 HIBADH CCDC7 ITPR1 MXRA8 PDZD8 TBC1D22A ENTPD1 TSPAN14 DYNC1H1 TXNDC16 MYO1B RNF157 IGSF22 RBAK NME1-NME2 CUL1 YY1 ACTR1A CASZ1 MAEL PALB2 JAGN1 LCN8 DSC2 TESK2 NUDT12 CCR8 HCAR3 GPR63 ECHDC1 ITPKC PPM1N TNFRSF13C UTP4 SLC45A4 DNTT C10orf95 TRIM6 WWC1 LAMC2 C17orf107 ZNF439 ZMYM4 IFITM1 CORO2A TP53I13 DNLZ MRPL20 CABYR USP20 ZNF230 ITPA NOP56 WDR17 CEP152 LIPI RPS26 TSPAN4 PCNX1 PLAC8 USP36 FAHD2A THNSL2 C3 MAP4 TEX9 STYX MICU1 ITGAE TYW2 TCL1B TMEM177 AKAP3 FBXO43 TTC3 PARP14 RUMY4 NDUFS5 GNRHR HSPBAP1 METTL4 HSPA4 RGS6 ECM2 CEBPG RAC1 PLXNC1 CCDC13 DGLUCY PNRC2 SMARCE1 ADCK5 CYP1B1 REEP6 PRPF6 TMEM273 CYB5R3 CACNA1E TSC22D1 TEN1 MRPL10 ZNF543 KIAA1586 QDPR PATJ SP140L NEO1 PRIMPOL TTC27 MYO5A HNRNPA1L3 WDR6 CSNK2A2 BHLHE23 CPA4 BOD1L1 VPS53 NDUFAF5 ZMYND19 NSUN4 DGKE PRRC1 AGAP4 LLGL2 EBF4 RAD18 PEX11A RPH3AL ZNF207 ARHGAP25 HLA-DRB1 ATRAID RPIA CCNYL1 NBEAL2 MYO5C SARDH SKIC2 SYCE3 MRPL19 SERPINB10 D2HGDH MRPL52 FOXM1 WRN ANKRD40 NBR1 WDR18 TMPRSS9 ZNF254 DAGLB LRIF1 STAG3 RIC1 ZNF284 VSIG10 WDSUB1 PSMC5 UGT2B7 EOMES CPSF1 TRIM17 ERCC8 KRT78 UBA6 ZFTRAF1 FAM53A POU2AF3 ZNF212 ATPAF2 TRAPPC4 CALHM6 HACD3 ACADM ZNF429 DHX58 BMP8B FAM161A GTF2H2 COL8A2 LNPK
Column: Table_5.XLSX-Cells_EBV-transformed-gene_name; Table_4.XLSX-Cells_EBV-transformed-gene_name
Caption: to identify genes associated with asthma, hay fever and eczema, respectively. 287, 80, and **5**  Click here for additional data file

Genes (1478): LONRF1 DNPH1 CCT8 PNRC2 LRRC26 IQGAP1 IFI27L2 ZNF320 RPS26 ZNHIT3 VPS53 SOHLH2 SLC8A3 PTPN5 DNA2 SLC27A1 PLA2G4C LTBR TSKS HIBADH AQP3 SPAG17 ZNF568 LMBR1L STRBP ZNF763 COQ10A TAS2R43 EPHX2 NFRKB MAPK12 FDFT1 TYW1 L3HYPDH RPS9 POLR1D NXT1 CYP2D6 CYB561D2 RGS16 COX6B1 WDR27 PGGHG ALG11 ANAPC13 WT1 TUT4 PPARA DNASE1L2 RP1L1 AGA SSH1 DCBLD1 PEX26 ANKMY1 GNG10 PPIE XRRA1 DYNLT5 SLC37A4 RPL36AL TRIB1 UTS2 CBX8 ZNF426 TTC36 FAM228A RBL2 ENSA STRAP ZFP57 SNAP91 TPSD1 TRAPPC5 ZNF429 RRN3 FGFRL1 SMIM12 ANKRD27 ZBTB1 C10orf88 CFAP184 FAM124B PEX6 DNAH7 CD1C OGFOD3 CALHM3 NIPSNAP3A NSUN2 PSORS1C1 ATP23 CTDNEP1 DRC12 LRRC56 HHIP UBTD1 SLC30A4 EIF3C SUB1 ANXA8L1 FAM20B RPSA JAK3 MKS1 KIAA0930 RAD51AP2 ZNF30 ZNF534 PSORS1C2 ANKRD24 OTUB2 FRAT2 BTF3L4 FLOT1 SPSB2 CRLF1 ZFP1 TAC3 TTC14 CACNA1A SUPT4H1 RGS19 PLCB2 TSSK6 PCDHB10 CYP20A1 AP3M2 FIS1 AJAP1 ZNF257 WDR97 HLA-DRB5 MON1A ANGPTL7 DLG5 TADA2A GTF2A1L ATL1 KLKB1 POLE2 TBC1D22A APOC3 RHBDF2 HELB TEAD2 WFDC3 PCDHB11 LGALS7B ALB THEM4 TRAPPC4 CD320 MASTL TBC1D10B NTAQ1 GIMAP4 GRHPR CD163 CCHCR1 OR2A1 PDXK SFXN4 WDR18 CHKB MRPL54 ACTC1 XYLB ATN1 NBPF3 CRELD1 MPLKIP BHMT2 ANKRD50 EMC4 HLA-C IDH2 ENTPD6 FGFBP1 KCNS3 SCAPER GPR17 SIKE1 PIGP ACOT1 FCRL3 GCDH CDK11A USP36 TSPEAR MLST8 SIRAL2 GFRA1 DOP1B PRMT7 ZC3H11A BAK1 CYP2A7 RRP15 TRIM37 TTC38 SIRPA ERAP2 IMP4 TRIM63 NUDT9 DRD1 SIGLEC5 SPATA20 AGAP4 KIF12 RSU1 ZNF174 GRK4 ZNF23 KRABD5 C11orf91 TRAT1 BSCL2 CIAO3 UFC1 CRHR2 TRMT112 SCIMP PILRB RWDD3 STON1-GTF2A1L ZNF584 SMC2 PTGIR FAM227A PXMP4 FAM110B ZNF143 MAPRE1 TKFC ZNF575 ASAP3 PHRF1 ZNF708 PCNP BIK GALNT14 PACSIN3 ZNF502 MICA MED24 TMEM231 ZNF454 PRRG2 FOLH1 NOTCH3 RGPD8 CRACR2A CDCA7L ADGRV1 WRAP73 CDC7 BEGAIN ZNF160 SYNRG SMARCE1 POGLUT1 ING4 RPP25 LYRM9 IFRD1 EFHB KLK12 STK11IP SACK1F CCDC183 ACSS2 UPF2 MAN1B1 MCEMP1 DPY19L2 GTF3C1 CDCP2 ARFIP1 RAMP2 POMZP3 APIP RAD51D PPP1R14A GARIN5A ZNF589 DROSHA LRRC37A2 ATP5MJ DOCK8 MSANTD4 UPK1A RNASEH2C STMP1 FLCN C19orf44 PTP4A3 INTS1 NUCKS1 CPLX1 L1TD1 BNIP1 ZNF425 NUP54 ELAVL2 NAPG FOSL1 GSE1 ZNF132 PTBP2 TSGA10 TPGS2 TM4SF18 KNSTRN KCTD7 AMDHD1 CREB3L4 SH3YL1 SLC35D1 NRCAM PLPP5 DRAM2 CGB8 UCHL5 CENPP CD40 ZNHIT1 NPLOC4 MRPL2 ZCCHC4 DCTN5 SRPRB WDSUB1 CPLANE2 ANKRD7 TSPAN15 MIPEP TRIM38 PAQR7 GPR21 NPHP3 C17orf100 UQCRB CDC42EP4 ASAH2B UBE3D ZNF628 ERV3-1 SPG21 SLC25A39 YPEL3 ADI1 LRRC27 HPS4 ZNF525 ERCC5 GSTT2B CRYGN INTS12 RPL9 DNAAF5 ANKRD36B REL HECTD3 ZNF100 SLC26A1 HLA-E SYCE1L AGAP9 LCOR DENND11 TGM7 CD200 CENPQ DHX16 THAP6 C6orf163 SRGAP2C HSD17B12 ESS2 ARL14EP LCE3D NUDT12 LILRA3 FTCDNL1 EIF2A WFDC1 SNX27 OR2A7 RWDD2B GSDMC ARHGEF7 MED21 GNA12 ACKR3 SLC41A3 GANAB MRPL22 LARS1 CYP4F11 MYH7B DRC2 PCDHGA7 PPP2R2D ADAT1 RNF123 GNMT PAM16 NPIPA5 CPVL TOP6BL SNX6 ERMP1 PCM1 BBS2 KLRC2 CLDN15 LRP8 SH2D4A PIGZ IQUB MPHOSPH6 SHISA5 COXFA4L2 NAA60 LY75 ATP6V1B2 VARS2 C4A TRIM66 RCVRN CHAF1A TRIM69 SPSB1 TREX1 MINDY1 TMEM223 SYPL1 PIGN PGLYRP4 PAFAH1B1 SLC29A2 HIPK4 RTP4 MGST3 BIN3 SPAG7 UPK3B DNAJA3 GRTP1 ZNF598 BLTP3A RIT1 PARD3B KRTAP5-9 SLC35E1 MRPL41 CEP63 NMT1 SWAP70 ZNF155 SLC26A6 PITPNB KAT8 FLG TNFRSF10A LGALS7 DRICH1 USP39 MUTYH AP5S1 ZBTB12 ZSWIM7 KRT7 CSDE1 UVSSA FUBP3 NPBWR1 ORMDL1 CPN2 TRMT10B DNAH3 LCN8 FKRP TMEM52 HFE C1QL3 HS3ST6 SLFN5 NT5DC1 MYOM1 PRMT6 PPIL2 APCDD1 TBCD SLC44A5 SURF1 PM20D1 ZNF223 SLC9A3 PLOD2 TELO2 PFDN1 SLC61A1 TRPC6 BTN3A1 PKDREJ DRC4 TMEM201 SLC25A41 TGM2 INF2 EXOC2 CRYBB3 EFCAB13 CEP85 VEGFB MATN2 PLA2G12A MYH3 XCL1 LRCOL1 PRR4 GAS7 GTF2IRD2B CLIC5 PAPOLA ESPL1 MGST1 H4C2 COA3 CTSS EPN2 ACOT8 CAND1 UBA6 PYGL RAE1 ASNSD1 DRC10 MAP2K5 OSGEP ABCD3 SRA1 NUTM2A NEB C1orf174 SLC26A4 CSGALNACT1 TMEM50B NFIB ERMARD CAPN9 ZNF514 SMN2 RAB5IF DHX58 FLYWCH1 MCM8 ZNF266 MRPS21 ATXN7L2 EDEM3 CFAP57 CCDC66 CIMIP2A TAF6 RCOR2 ANAPC4 CPT1A PRODH TRIM73 BKGD TBC1D15 MPHOSPH8 FIZ1 SLC35F3 MROH2A SLC25A13 CPXM2 SLAMF1 DCAF4 CCDC181 FBXL16 SLC7A9 CALHM6 LETM2 NELFCD MST1 HEATR3 HLA-DQA2 PCDH10 LINGO3 CEP70 WDR73 CCDC163 TP53INP2 LIPT1 ATRAID EGFR EML4 NDUFB2 TBC1D7 ITPRIPL1 ZNF90 MCOLN2 FAHD1 SLC5A9 RSPO4 A4GNT NUP85 SAMD14 SELENOW MGST2 PROCA1 POM121C SLC68A1 SMARCAD1 CLEC12A NGEF KCNMB2 GOLM1 ACAD8 PLCXD2 SH3BGR CTNS A4GALT KIAA0753 DEFB124 REC8 HEPHL1 LBX2 CCZ1 ATG10 TTLL12 GLIPR1L2 WASHC3 SCO1 MRI1 POLM TMEM132A XCL2 CPSF1 NAAA NOS2 SNX19 CD55 ADARB2 DAGLB WDR5B DGCR6L ZNF519 CPT1B ABCC10 STX2 RNASEL SIRPB1 MTERF4 KARS1 DUSP8 MTBP ARL17A SLC26A11 SLC5A11 MRPL21 GSTT1 DDX59 CHURC1 LRRK1 SLC25A34 DBF4B GDAP1 SPG7 KLRG2 SIRT3 SRR ADH5 SHPK LDHC TST YBX2 APOBEC3G DKKL1 MROH7 NBPF12 NAA25 NTNG1 XPNPEP3 TYRO3 GFM1 PSMD8 DSG4 CHST8 SKIC2 TRIM33 FDX2 ZMAT2 CPED1 THAP5 QDPR SDR16C5 ADAM32 MYCBPAP JUND MAPDA CLDN16 ATP6V1E2 CATSPERB SMTNL1 C12orf60 ZNF493 PILRA TEKTIP1 CAPZA2 PCNX1 NOTCH4 ATF1 RPS20 GALR2 COQ5 NRM TMEM230 WDR6 BPI LYSMD1 TMEM150C MYOCD HLCS SMTN XAB2 PTPRCAP ADD3 PIGU TMEM200A EFHD1 CCDC7 CNRIP1 SMDT1 SNX16 ZNF436 TTLL9 KRR1 GPR179 OGFR CWF19L1 DGKQ ATP7B CCL15 PIP5K1B FOCAD RMND5B TPK1 SV2A CAD SHC1 FAP SYT8 APTX USP45 AS3MT DRC9 PLEKHO1 NDUFA3 RPA2 OPRL1 YEATS4 CRIPTO ZNF34 MSH2 NIPSNAP1 CDK10 NCR3LG1 MRGPRX3 EEF1AKMT3 GUCA1A PTPRF THNSL1 AKAP3 IFT38 BTBD1 MRPS7 IK MXRA7 WAPL LCE1C C19orf33 ZNF880 COX8C RPS27L TBCE SIM2 MCM10 MDGA1 CEP120 RPS19BP1 WDR36 PPP1R13L MIF ECD KLHL36 C2CD4C ALDH8A1 VAMP1 COPG2 PTPRM ZNF208 SP1 PLEK2 AMH STAT3 YES1 FAM47E PSMG2 RAB11FIP1 C9orf72 TUFM PRKD3 NUTM2B CRBN HORMAD1 C9orf40 ACP6 LYRM2 MTA3 PCDHB16 ITK DHRS1 SLC45A1 ATP9A ZNF713 TTC24 ZNF85 MATN1 CHKA CWC25 SELENOM VPS8 DDX56 SLC39A13 HOXA3 PHOSPHO2 CELF4 SLC5A2 MZT2A CEP192 STOML1 LRWD1 MCM3AP TIMM10 POLR2J2 SPC25 HLA-DQB1 S1PR5 TOMM7 C6orf62 SAP30L ZCCHC24 PPFIA1 ASAP1 ADA2 MICB CCDC13 RMI2 LONP1 TTLL4 PCP2 PTGR2 SACK1D MYLK4 C1orf159 NUDT2 C2 BMPR1A ZNF232 ITIH4 ARL16 TNNI3K EID3 ZNF593 SAR1A TOMM34 NADSYN1 RPL12 HLA-DOB PGAM1 LRIT2 CLHC1 RHD D2HGDH LRRC23 ADHFE1 RNPS1 HMOX2 TAF1B ATRIP BCL2L13 GNA15 FAM241A ARRB2 GAA TTC32 GOLGA6L4 EIF2B2 LSG1 KCNK5 ACCS TMEM9 MRPL9 RPL5 KIF13A CALD1 INTS8 TOGARAM2 RALY STPG3 GABPB1 NOVA2 IFIT5 COLEC11 YBEY TAS2R14 MAEA MUC20 MASP1 BDH2 WBP4 FBXO27 ZNF202 ATMIN CNGA1 INO80E ASGR2 C3orf80 CCZ1B GSDMD DIPK1B RBM15 TRIM4 RPA3 CEP89 MANBAL PEX5 EMP3 NFXL1 FA2H JMJD7 AGAP6 YWHAZ DUSP11 PSMD9 RPP25L HLA-G PCGF3 ZNF749 BICD1 ERGIC2 TDRD6 NHLH1 MCF2L SEC22A CAMSAP2 DYNC2I1 FTSJ3 ZNF215 DEPP1 SPTBN5 CLEC4M ZKSCAN3 RFC4 DDX11 ZXDC ATP13A3 TAPBPL TMEM161A CYP4F2 AQP7 VTA1 USP3 KANSL2 IFITM5 HAT1 SEMA7A CD151 SPATA1 MAPK4 TMTC1 PMM1 KPTN ZSCAN21 MTHFS SLC6A12 MRE11 NTPCR ZFAND2A E2F6 ZNF600 ARSA WARS2 RGS7BP ACTR1B CNIH4 RPRML GSTM5 ANKRD36 RNF8 SLAMF8 TMEM209 PHIP OCIAD1 DCTN2 DHX15 PIWIL2 BORCS7 ASTN2 TOR1B UBE2F TF FSIP2 MMUT CCDC57 CDRT4 ZFPM1 SPATC1L NSA2 DHX36 CABCOCO1 USP6 LYSMD4 CEP72 SERHL2 DNPEP RFT1 PTPRK SERPIND1 GSTT2 ZNF605 PLEKHA8 EID2B MERTK FSTL4 NSUN6 TDRD10 SLC25A27 TWSG1 NCKIPSD ATP5MC2 CFAP73 PLVAP POLI DGAT2 AGR2 ITPA DDX25 NME1-NME2 LONP2 SPMIP8 MAFA ZNF670 TBKBP1 ADRA1D CPE ZNF746 RNF166 SRP68 CDH6 H3-3A C15orf40 PSG4 DPYSL4 METTL2B MAN2C1 KRT20 CCDC32 PACRG ULK2 STYXL1 ARHGEF35 LATS1 SMIM24 CBLN3 PPM1E PEX11G ADAM22 KDR EIF2S3B EXOG TRPV2 CBY1 ZNF112 CEP41 RPAP1 NDUFA10 PCDHGA11 XCR1 NAA20 SLFN12 HDAC10 U2AF1L4 GTPBP10 DMXL2 SEPTIN12 ZNF609 MYL6B HACD4 ST8SIA5 FRMD4A RUNDC3B AP3M1 PNMA8A TINCR MTG1 TBC1D26 MT4 MBP PCBP3 CCDC40 VSTM2L KCNK17 MGRN1 CDCA3 GPR180 CDC26 TRIP11 STC1 CFAP68 GRID2IP TMEM220 TAMM41 GPR153 AGBL2 IFT74 ZNF334 UPF3A GXYLT2 ANO5 GSTM1 ATG4B ZNF528 DACH1 CAPN12 MVB12A PRORP PPP6C ZMYND12 ACR SGCA TAS2R4 PPWD1 STX1B TSPO CNPY2 GOLGA8N WDR81 ZFP62 CEMIP2 NOXA1 METTL18 HLA-DQB2 CCDC170 ZNF738 HSD17B14 DHODH PRND GABARAP ARMS2 NPIPA1 POLR3G LRRC25 DNAAF8 SLC5A4 ZC3H3 SPAAR LGALS9B DNAJC15 LDB3 ARPC2 RAP1GAP2 ERCC8 FN3KRP PPIL3 ADGRG5 BRI3 ZNF177 NUDCD3 CDRT15 TSNARE1 SLC25A4 PAFAH2 ZNF682 GBP3 CLDN10 PRPH2 BTBD16 FOXK2 ZNF285 ENTREP2 NDUFS5 SIGLEC12 ALDH5A1 COA7 POU5F1 ASCL5 ODAD1 C1orf50 PRPF4 ANO7 P2RX2 ZFPL1 MX1 IGHMBP2 FXYD5 NPRL3 SFTPA1 SIGLEC16 IVD MPP2 ZNF717 ACRBP EEF1AKMT2 CREG1 S100A5 PRKCB CCDC82 LCMT1 SETD9 IZUMO1 GSTM3 IQCB1 PRPSAP2 GPX7 ZNF559 SIAH1 ZNF71 AHI1 GPRC5C TFF1 NPIPB3 TMEM80 COL3A1 ODF2L TYW3 KLF9 CNGA3 TPBG GDPGP1 UBASH3B QRSL1 TMX1 HAUS4 TAC4 KNOP1 DDX31 CPNE1 CRYGS POU5F1B HSPD1 TNNI1 SHC2 TIPIN ZNF536 GABRR2 TMCO4 CHRM4 BAD CLCN7 BRWD1 NPC1 TLE6 ROR1 ZNF138 ALS2 CLDN4 FIGNL1 BTN2A2 CRADD CENPU TOX2 DDI2 NQO2 ANTXRL NRDC LZTS2 MTRF1L SLC2A5 MYOM2 LRRC37A MAP3K10 LINS1 EXOSC6 SAXO2 LEPROTL1 ATP6V1G2 EIF5A CCDC116 CAPG FOXK1 PPP2R5D WWC2 PCDH18 RPS23 CYP4V2 SLC37A3 SAMD9L ZNF660 CDC16 MINDY4 COL14A1 CD247 LEMD2 SULT1A2 AP3S2 MICAL2 EML3 ZNF391 GYPE KLHL35 TAF1C DNLZ TRAP1 LDAH FBXO7 FAM91A1 FCN2 LGALS8 TDRD9 SCRN2 SEC31B PLA2G4D DYRK4 LIMD1 TTC12 RUFY1 CABLES2 ZNF554 AMT XKR9 ERP27 DOP1A BIRC7 ZHX3 PGPEP1 A3GALT2 POLK ZNF737 FANCA HMBS MS4A14 GFOD2 SULT1C2 RAD51C AKAP11 SCARA5 ZNF624 CASP8 RAB34 STK17A RBM6 THOC5 NRP2 AKT1S1 TMEM258 ATP6V0A2 CRMP1 PLK5 SNAP29 BARX1 HBQ1 BTN3A2 GLDN GRM2 SMAP2 CDK3 HCAR2 DNMT3A NUPR2 DIS3L FADS3 LIAT1 TATDN3 ANO1 THNSL2 HYAL3 VAC14 CTAGE8 NME7 GET1 HOMER1 ANKRA2 POFUT3 EHBP1 PUS10 MBLAC1 RARS1 NDUFA11 RMDN3 CHIC2 NUDT13 CCDC125 ANXA1 SFI1 WDR77 NAT2 WFIKKN1 DYNLT4 MTMR12 PSEN2 KLHDC4 ZSCAN23 CEP57 ZNF304 PAQR5 ITGB3BP NAPRT RNASEH2B GLB1L3 NUP42 HEATR4 C1GALT1 AGO1 SNX32 FOXRED1 KIF25 PCYOX1L STMND1 FBLL1 ZNF181 CISH HOXB2 PPP1R15A NECAB1 KLRC4 PIGR ZNF772 NAGK ZNF678 GSTZ1 DPH1 GALNTL6 CTSW PSMG1 DISP2 VPS39 HSPA1L PYURF CAMLG SMIM19 MYO3B CASP7 CSGALNACT2 ART5 WDR25 LMTK2 ERCC6L2 TNIK RPL10A UBL3 MCC DHPS DAGLA CYRIB GOLGA8M LGALS2 CLEC12B IKBIP PRSS36 SLC35B2 CHRNE MORN4 CDKN2A COQ9 BCAS4 POLR1A PRELID3A PDPK1 CFAP410 SIRT4 FAM86B2
Column: Table_5.XLSX-Vagina-gene_name; Table_4.XLSX-Vagina-gene_name
Caption: to identify genes associated with asthma, hay fever and eczema, respectively. 287, 80, and **5**  Click here for additional data file

Genes (41): TSLP HLA-DQB2 GSDMA GNL1 HLA-DQB1 NELFE HLA-DRB5 ITPR3 HLA-DQA1 TMEM232 RPS26 IKZF4 D2HGDH DIS3L TRIM26 WDR36 DNAJC21 HLA-DRB1 IQGAP1 AIF1 SMARCE1 ORMDL3 BRD2 SUOX GSDMB HLA-B HLA-DQA2 BAK1 AAGAB CYP21A2 GAL3ST2 LSM2 SMAD3 STAT6 SKIC2 IL18R1 HLA-DPA1 RFTN2 IL18RAP LEMD2 BAG6
Column: Table_4.XLSX-selected_genes_10_issues-Unnamed_1
Caption: Click here for additional data file

Genes (182): KRTAP9-7 ADO EEFSEC CLIC1 ITPR3 HLA-DMB PMM1 GSDMA TBX6 HLA-C HLA-DMA LEMD2 ATP6V1G2 LRRC3C ABHD16A IL36R BTN2A2 PRSS16 RDH12 SLC22A5 HLA-G RMDN3 TNFRSF14 PSMB9 HSPA4 CHP1 TRIM27 ZNF165 NRM ACSL6 HLA-DQA1 HLA-DQA2 AHI1 LY6G6C TMEM232 FADS3 ATF6B IL18R1 RIC1 BAG6 FNDC9 PIP4K2B APOM CENPM NCR3 KRT12 OS9 PRRC2A RPP21 TRIM26 FBXL20 S100A2 SPRR2D TEF WDR36 CCHCR1 RTF1 RING1 NRROS AGER IER3 PPFIA4 TRIM47 IL18RAP RAB3IL1 RAD50 TSLP TMEM258 D2HGDH C2 TRIM31 STARD3 SENP3 CYP27B1 RERE ABCF1 GAL3ST2 IP6K3 S100A1 SKOR1 IKZF4 MMEL1 GSDMB SUOX MSH5 HHEX PPP1R18 SEMA6C MICA KPRP ARNT CASC3 SAPCD1 UNC13D HLA-DQB1 TDRKH ADAM19 MMP19 JAZF1 C4A TCP11 RAPGEF6 RTEL1 ORMDL2 FLOT1 TAP2 NOTCH4 LCE3D FKBPL HLA-B SERPINB7 PSMD3 BAK1 MPIG6B LY6G5C PGLYRP4 KIF3A RORC STAT6 H2BC5 TAP1 CDC42SE2 MSL1 PRRT1 AAGAB RNF5 CYFIP2 SMARCE1 PPP1R1B IRF1 LST1 CCZ1 BTN3A2 FADS2 SMAD3 HLA-A PDLIM4 ORMDL3 CSNK2B GDF9 ERBB2 DIS3L PSMD4 SERPINB13 DDR1 HLA-DPA1 CYP21A2 HSPA1L FADS1 HFE POLI KCTD15 HLA-DOB TRIM38 HLA-DQB2 RPS26 NUSAP1 ZBTB12 FLG TCF19 RDH5 CD79B ZKSCAN3 HLA-DRB5 XRCC6 MED24 COL11A2 OR2H2 MICB PBX2 LINGO4 P4HA2 CDSN RAPGEFL1 NEU4 TPD52 DDAH2 HLA-DRB1 C4B LRP1 NELFE BECN1
Column: Table_3.XLSX-selected_genes_10_tissues-Unnamed_1
Caption: level (PMetaXcan < 1.84 × 10–6) determined by 27314 genes in 10 relevant tissues (**Supplementary Data 3**)  Click here for additional data file

Paper: PMC7176997 (part 1 of 3)
